Paper: PMC8795503 (part 2 of 2)
Source: Rummagene, which extracts columns of genes from supplementary tables. Genes are given as human symbols even where the study used another organism, and not in the table's order.

Column: pnas.2114314119.sd05.xlsx-Dataset_S5A-AOA2-P4
Genes (371): ABCA1, ABCA10, ACKR4, ADAMTSL3, ADCY6, ADGRA3, ADORA2B, ADRA2B, AEBP1, AGPAT4, AGTR2, AKAP19, AKR1E2, ALDH1L2, ALDOB, ALPL, AMOTL1, ANKEF1, ANKRD29, ANXA1, AOAH, APOC2, AQP9, ARHGAP6, ARHGEF10L, ARMCX1, ASB9, ASIC1, ASMT, ASPA, ASTL, ATP10A, ATRNL1, BAHCC1, BAMBI, BCHE, BCO1, BCR, BEND4, BMP4, C11orf21, C20orf204, CA2, CA3, CACNB2, CADM1, CADM3, CALD1, CAPN14, CARD9, CASP1, CCDC144A, CCDC149, CCDC198, CD151, CDC14B, CDC42BPA, CDCP1, CDH1, CEP15, CFAP46, CHIA, CHRNE, CHST3, CHST4, CITED4, CLDN16, CLDN6, CLEC6A, CLMB, CLNK, CNPY3-GNMT, COL1A1, COL27A1, COL4A5, COL6A1, COL6A2, COL9A3, COLEC12, COMP, CORO7-PAM16, CPXM1, CPXM2, CRACD, CRIM1, CRPPA, CRYAB, CSTA, CTDSPL, CTSF, CXCL10, CYP2J2, CYP2S1, CYP3A4, CYP7B1, DAAM2, DAB2IP, DACT1, DBN1, DCAF5, DLL1, DLL4, DNAH14, DNAH17, DNAJB13, DNASE1L3, DNLZ, DRC11, DSC3, EDN1, EDNRA, EEF1A2, EHD2, ELF3, ELFN1, EPB41L5, EPHA4, EREG, ERLN, FAM153A, FAM170B, FAM171A1, FAM229A, FAM53A, FAT1, FCAMR, FES, FHIP1A, FHL1, FILIP1, FN3K, FOXA3, FOXP1, FXYD2, FZD8, G0S2, GAP43, GAPT, GASK1A, GATA3, GATA4, GDA, GJC1, GPC6, GPRC5A, GRIA1, GRIA3, GRPR, H4C12, HCAR2, HECW2, HES7, HHEX, HOOK1, HOPX, HS3ST6, HTR2B, HTRA3, IGF2BP1, IGFBP3, IGSF1, IGSF9B, IL13, IL1A, IL1B, INSL3, ISLR, ITIH1, JAM3, JMJD7-PLA2G4B, JPH1, KANK1, KCNA6, KCNJ12, KCNJ15, KCNV1, KEL, KITLG, KL, KLHL10, LAMA1, LAPTM4B, LARGE2, LEF1, LFNG, LGSN, LHCGR, LHX1, LILRA1, LIPG, LPAR1, LRIG1, LRMDA, LRRC34, LTK, MAGED4B, MAP1A, MATK, MED12L, MESP2, METRNL, MGST1, MLC1, MMP14, MPV17L, MSX1, MUC13, MYO1F, MYOM2, NACC2, NBPF3, NCKAP5, NCS1, NECTIN3, NEURL1, NEURL3, NHSL2, NIBAN3, NIPAL1, NLRP2, NOS3, NOVA1, NPDC1, OR2B6, OR2T3, OR2T5, OSR2, OXTR, PALLD, PCDHGB4, PCSK6, PDE3B, PDE6B, PDZD2, PERP, PHKA1, PIMREG, PKDCC, PLBD1, PLS3, PLXDC2, PNMA8A, PNPLA3, POF1B, POU2AF3, POU2F3, PPARG, PPEF1, PRKCA, PRKG2, PRR36, PRSS21, PSMA8, PTGS1, PTPRG, PTPRK, PVR, PXDN, RAB42, RAI14, RAMP1, RASIP1, RASSF6, RBPMS, RGPD1, RGS12, RHOU, RIMS2, RNF130, RNF217, ROR1, RPS6KA6, S100A10, SAMD12, SAMD5, SASH1, SELENOP, SERINC2, SERPINA6, SERPINB10, SFRP1, SGCA, SGMS2, SH3D19, SHANK2, SLC12A7, SLC1A3, SLC47A1, SLC4A4, SLC9A2, SLC9A5, SLCO2B1, SMARCA1, SMOX, SMPD3, SMPDL3A, SNCAIP, SNX7, SORBS3, SOX18, SOX4, SPAG6, SPATA32, SPDYE2, SPDYE2B, SPDYE8, SPMAP2, SRRM3, STEAP1, STEAP2, STXBP6, SUCNR1, SVIL, SYCP2L, TAC1, TACC2, TACR1, TACSTD2, TBC1D3, TBC1D3H, TBX15, TBXAS1, TCEAL2, TCHH, TENM2, TERT, THEM5, THEMIS, THY1, TIAM2, TIGIT, TINAG, TLE1, TMEM119, TMEM151A, TMEM158, TMEM163, TMEM204, TMEM255A, TMT1B, TNFRSF21, TOX3, TP53I11, TRIM71, TRIM72, TRIM73, TRNP1, TSC22D1, TUBB2B, ULK2, USHBP1, VCAN, VLDLR, VSTM4, WNT16, XCL1, XCL2, ZAP70, ZBTB47, ZG16B, ZNF135, ZNF229, ZNF239, ZNF492, ZNF502, ZNF629, ZNF69, ZNF730, ZNF804A, ZNF853, ZNF879

Column: pnas.2114314119.sd05.xlsx-Dataset_S5B-AOA2-P1
Genes (201): AARD, ACVRL1, ADAD2, ADAP2, AFF3, AHNAK2, AKAP6, AMER2, APBB1, ASRGL1, ATP2B4, BCR, BICC1, BMP4, BTN1A1, C1orf21, CA2, CALN1, CBR3, CBS, CC2D2A, CCDC110, CCR2, CD93, CDH1, CDH17, CDHR1, CDYL2, CEP112, CHST15, CHST2, CLDN10, CLMB, CNBD2, CNPY3-GNMT, COL5A3, COL6A1, CORO2A, CPA4, CPLX1, CSPG4, CXCL10, CXCL9, DAPK2, DEGS2, DPYSL3, DSC3, EGF, EGFL8, EMILIN3, EPB41L4B, EPCAM, EPHB2, FABP6, FAM110B, FAM171A1, FAM221A, FAM43A, FCGR2A, FES, FN3K, FOXG1, GADD45G, GCK, GIMAP1, GIMAP1-GIMAP5, GIMAP4, GIMAP5, GIMAP6, GIMAP7, GNB4, GPR150, GPR160, GPR87, GRAP2, GRM3, GSTM1, GSTT2, H4C12, HAVCR2, HCK, HECW2, HHEX, HK3, HMX2, HMX3, HOPX, HSPA12B, HTR6, IGLL5, IL17RE, IL1A, IL1B, IL6R, INPP5F, ITGA3, JAKMIP1, JSRP1, KBTBD12, LAPTM4B, LARP6, LCP2, LEF1, LOC102724428, LOC102724594, LOXL2, LRP4, LRRC32, LRRC34, LTK, MATK, MDGA1, MED12L, MEIS2, MMP14, MOXD1, MSRA, MT1G, MYO18B, MYO1F, MYOM2, NBPF3, NEURL1, NGEF, NIBAN3, NIPAL1, NIPAL4, NOTCH2, NPNT, NRCAM, NRIP1, NUAK2, NXPH3, OSBPL10, PC, PDE4D, PKDCC, PLBD1, PLD4, PLS3, PMEPA1, PRF1, PRKCA, PRUNE2, PTGES3L-AARSD1, PTGR1, PTPRJ, PTPRS, PVR, RAB6B, RAI14, RCAN3, RGS6, RHOD, RTL3, S100A10, S100Z, SBSN, SEL1L3, SERF1A, SETBP1, SETD7, SH2D4A, SH3BP5, SIGLEC6, SLA2, SLC35F3, SLC9A5, SNCAIP, SOWAHB, ST14, STRA6, SYT12, TACSTD2, TBXT, TCF15, TCP10L, TESC, TEX15, TGFBR3, THY1, TIGIT, TLCD2, TMEM163, TNC, TNFRSF19, TP53I11, TPRG1, TRPM2, TSC22D1, TUBA8, UBASH3B, VAV3, WNT7B, WWC1, XK, XYLT1, ZAP70, ZFHX4, ZFP37, ZNF883

Column: pnas.2114314119.sd05.xlsx-Dataset_S5B-AOA2-P2
Genes (516): ABCA12, ABCC9, ACKR1, ACP3, ACTN1, ACVRL1, ADAD2, ADCY6, ADGRA3, ADGRG6, ADGRL2, ADORA1, AFF2, AGBL4, AHNAK, ALDH1A3, ALDH3B2, ALDOB, ALPL, AMOT, AMOTL1, AMOTL2, ANK1, ANK3, ANKRD18A, ANKRD29, ANKRD65, ANKS1B, ANO10, ANO3, ANXA1, ANXA3, AOC1, APOC2, AQP9, AR, ARHGAP20, ARHGAP22, ARHGEF28, ARMC3, ARRB1, ARSD, ASB9, ASPA, ATP10A, AVPR1A, B3GLCT, BAMBI, BATF2, BCHE, BCL11B, BCL2L15, BCO1, BICC1, BICDL1, BMP2, BNC2, BUB1B-PAK6, C11orf96, C2, C4BPB, CA4, CACNA2D1, CADM1, CALD1, CARMIL1, CASP1, CASR, CAVIN2, CCDC198, CCNA1, CCNJL, CD163L1, CD244, CD7, CD93, CDC42BPA, CDC42EP4, CDCP1, CDH2, CELSR1, CEND1, CERKL, CFAP20DC, CFAP69, CFTR, CGNL1, CHI3L1, CHIA, CHL1, CHMP4C, CHRDL1, CHST15, CITED4, CLDN1, CLDN10, CLDN16, CMA1, COL22A1, COL23A1, COLEC10, COLEC12, COMMD3-BMI1, CPA4, CPNE4, CPXM1, CPXM2, CRABP2, CRLF2, CRMP1, CRYM, CSRNP3, CT45A7, CTHRC1, CTTNBP2, CXCL13, CXCL14, CYP27A1, CYP2J2, CYS1, CYSLTR2, DAAM2, DACT1, DCAF5, DDAH1, DDX60L, DGAT2L6, DGKI, DLL4, DNAH14, DOCK4, DOK7, DPY19L2, DTNA, EDNRB, EHF, ELAPOR1, ELAVL4, ELF3, EMX1, ENAM, ENTREP1, EOMES, EPB41L5, EPDR1, EPHA4, EPHB1, EPS8, EREG, ERRFI1, ESPN, ETV3L, EVC, EVC2, EYA2, F13A1, F5, FAM149A, FAM170B, FAT1, FBN2, FCAMR, FHL2, FHOD3, FILIP1, FKBP10, FLRT3, FOXG1, FOXO6, FOXP2, FRAS1, FREM1, FRMD3, FSTL4, FSTL5, FUT1, FUT7, FXYD2, FZD7, FZD8, GABRQ, GAPT, GAREM1, GAREM2, GAS6, GBA3, GBP6, GET1-SH3BGR, GJA3, GLB1L2, GLIS3, GPAT3, GPC6, GPR34, GPR85, GPR87, GPRASP2, GPRC5B, GRM8, GUCY1A1, H2AC25, HACD1, HAPLN3, HCAR2, HCAR3, HES2, HEY1, HGF, HMCN2, HOGA1, HOMER3, HOXA1, HOXC5, HOXC6, HTR2B, ICOS, ID2, IDUA, IFNA2, IGFBP3, IGFBP6, IGFBPL1, IGLL5, IL12B, IL13, IL17RB, IL1R1, IL1RAP, IL1RN, ILDR2, INPP4B, IPCEF1, IQCJ-SCHIP1, IRX6, ITGA3, ITGAD, ITGB5, IVL, JAG1, JPH2, JSRP1, KAZN, KCNJ12, KCNJ2, KCNJ3, KCNK1, KCNK13, KCNV1, KEL, KIAA1549, KIAA1671, KIF6, KITLG, KLF15, KLF4, KREMEN1, KRTAP17-1, KRTAP29-1, LAMA1, LAMA3, LAMB1, LCE1B, LCE1E, LGALS9B, LGR4, LHFPL3, LIPN, LLGL2, LPAR1, LRMDA, LRRC1, LRRC19, LRRC56, LRRK2, LTK, LYPD1, LYPD6, MAEL, MAGI2, MAK, MAP7D2, MARVELD3, MCC, ME3, MEIS2, MESP2, MFAP3L, MFGE8, MMP15, MMP16, MOCOS, MOCS1, MPV17L, MTCL3, MUC13, MYBPH, MYOF, MYRF, MYRIP, NBEA, NCALD, NCKAP5, NDFIP1, NEBL, NECTIN3, NECTIN4, NEURL1, NEURL3, NEUROD2, NFIB, NHSL1, NKAIN2, NLRP3, NOL4, NOS3, NOVA1, NPAS3, NPC1L1, NPIPB15, NPNT, NRP1, NSG1, NTN4, NTRK2, OPRM1, OR2T3, OSBPL6, OTP, PAK3, PALM, PAX9, PBX4, PCDH9, PCDHGA10, PCDHGB2, PCDHGB4, PDCD1LG2, PDE10A, PDGFC, PDGFRL, PDX1, PELI2, PERP, PGM5, PHLDA1, PHLDB2, PIGR, PILRA, PITX2, PKIB, PLD1, PLEKHG3, PLOD2, PLPP3, PLPPR1, PLS3, PLXDC2, POF1B, POMZP3, POU2F3, POU3F1, PPARG, PPEF1, PRF1, PRKG1, PRKG2, PRLR, PRODH, PRR4, PRSS12, PSD3, PTGER4, PTK7, PTPN13, PTPN14, PTPRD, PTPRG, PTPRK, PTPRM, PXDNL, RAB27B, RAB32, RAB38, RAMP1, RASIP1, RASSF10, RBFOX2, RBP1, RGS13, RHPN2, RIMS1, RIMS2, RIMS3, RIPPLY3, RNF217, ROBO1, ROR2, RPS6KA6, S100A9, SAA2, SAMD5, SASH1, SATB2, SBSN, SCIN, SDC3, SDS, SELENOP, SELL, SELP, SERPINA1, SERPINA6, SERPINB1, SGMS2, SHANK2, SHC3, SHOX2, SLC13A3, SLC19A2, SLC25A21, SLC25A24, SLC2A13, SLC2A2, SLC4A4, SLC6A14, SLCO3A1, SMARCA1, SNX24, SNX7, SOAT2, SORBS2, SORCS3, SOX13, SOX5, SP8, SPEF2, SPOCK1, SPRY2, ST6GALNAC2, STEAP1, STEAP2, STK32B, SULF2, SVIL, SYNJ2, SYTL2, TACR1, TAGLN3, TBC1D3H, TBX15, TBX2, TDO2, TENM2, TENT5A, TFAP2B, TFPI, TGFA, TGFBI, TGFBR2, THEMIS, THSD1, TINAG, TLN2, TLR2, TLR3, TLR4, TM4SF19, TMEM119, TMEM176A, TMEM176B, TMEM255A, TMTC1, TNFRSF11A, TNFRSF11B, TNFRSF21, TNFSF15, TNIP3, TNN, TOX3, TPD52L1, TPM2, TPRG1, TRIM29, TRIM31, TRIM36, TRIM55, TRIM71, TRIM9, TRPC1, TRPV3, TSPAN5, TSPAN7, UBE2QL1, UCHL1, UGT2A3, UGT2B7, UNC13C, VCAM1, VIL1, VIM, VSTM4, VWA1, VWA5B2, WDFY3, WDR17, WNT5A, WNT6, WWC2, WWTR1, ZFHX4, ZMAT1, ZNF385C, ZNF503, ZNF703, ZNF804A, ZNF816-ZNF321P

Column: pnas.2114314119.sd05.xlsx-Dataset_S5B-AOA2-P3
Genes (399): ACKR3, ADAMTS10, ADAMTS9, ADARB1, ADGRA3, ADGRG6, ADORA2B, ALDH1A3, ALOX15, AMER2, ANK1, ANKRD29, ANO3, ANOS1, ANXA3, AOAH, APLP2, AQP3, AQP9, ARHGAP22, ASB9, ASMT, ASPA, ATP2B4, AVPR1A, B3GLCT, B3GNT5, BCL11B, BMP3, BNC2, BNIP5, BTNL9, C20orf204, C3, CACNA2D1, CADPS2, CALN1, CAMSAP3, CASR, CBR3, CCDC184, CCL20, CCNA1, CCR2, CCR8, CD1A, CD1C, CD38, CD6, CD7, CD93, CDC14B, CDCP1, CEACAM1, CEP15, CEP70, CHL1, CHRDL1, CHST15, CHST3, CLCF1, CLCN4, CLDN1, CLDN16, CLEC4C, CMKLR1, CNKSR2, COL11A2, COL1A1, COL4A1, COLEC10, CPA4, CPNE4, CPXM1, CPXM2, CRLF2, CRTAM, CSRNP3, CSTA, CT45A7, CTHRC1, CTTNBP2, CUX2, CXCL10, CXCL12, CXCL9, CYP1B1, CYP27A1, DAZL, DBNDD1, DCDC2, DDAH1, DDR2, DEPDC7, DLG4, DLGAP1, DLL4, DNAAF9, DRC8, DSC2, DTNA, ECE1, EDNRB, EHF, ELAVL2, ELFN1, ENPP2, EOMES, EPDR1, EPS8, ERICH5, EYA2, FAIM, FAM149A, FAT1, FCRL2, FCRL4, FERMT2, FILIP1, FLRT3, FMOD, FOXA3, FOXJ1, FRAS1, FREM1, FSTL5, FUT4, FZD7, FZD8, G0S2, GABRB2, GAPT, GAS2, GAS6, GBP4, GNAZ, GNG12, GOLGA6L10, GPR18, GPR3, GPR34, GPR82, GPR84, GPRC5A, GPRC5B, GRAMD1B, GRAP2, GRIA3, GRM8, GRPR, GSTM1, GUCY1A1, GUCY1B1, H2AC7, HACD1, HAPLN3, HGF, HNF4G, HNMT, HOXA1, HS3ST3B1, ICOS, ID2, IGFBP3, IL12B, IL1R1, IL23R, IL6R, INPP5F, IQCJ-SCHIP1, ITGAD, ITGB8, JAKMIP2, KAZN, KCNJ2, KCNMA1, KCNMB4, KCNN2, KCTD14, KCTD19, KDF1, KIAA1217, KIAA1671, KITLG, KLHL13, KREMEN1, LAMA1, LAMB1, LHCGR, LHFPL3, LILRA4, LILRB4, LOC102724428, LRP3, LRRC32, LSAMP, MAB21L3, MAGED4B, MALRD1, MAP4K4, MAPK13, MARVELD1, MCC, MCEMP1, MDGA1, MEI4, MERTK, MFGE8, MGAT4A, MMP15, MMP16, MMP20, MOB3B, MTTP, MUC13, MUC3A, MYBPC2, MYO10, MYO16, MYO3B, MYOF, MYOM2, MYRF, NAALADL2, NBEA, NBL1, NFIB, NHSL1, NKAIN2, NLRP2, NLRP3, NMUR1, NOL4, NOS3, NPFFR2, NPL, NR2F2, NRIP1, NRP1, NTN4, NUAK2, OLFML2A, OR14I1, OR2T3, OR2T5, OSBP2, OTP, P2RX5, PADI2, PALLD, PARD6G, PCDHGA10, PCDHGB4, PCDHGB7, PDE10A, PDE6B, PDGFC, PECAM1, PEG3, PELI2, PERP, PHETA2, PHKA1, PHLDA1, PHLDB2, PHYHD1, PHYHIPL, PILRA, PIWIL4, PKDCC, PKP2, PLA2G2D, PLD1, PLEKHG1, PLEKHH1, PLPP3, PLPPR1, PNMA8A, POF1B, PON2, POU2F3, PRICKLE2, PRKG2, PRLR, PRTFDC1, PSD3, PTK7, PTPN13, PTPRB, PTPRG, PTPRK, PTPRM, PXDNL, RAI14, RASAL2, RASIP1, RASSF10, RBFOX2, RBP1, RBPMS, RETREG1, RHBDL3, RIMS2, RIPPLY3, RNF43, RPS6KA6, RUMY1, S100A9, S100Z, SAMD12, SAMD3, SCAMP5, SCML1, SERF1A, SH3BP5, SH3D19, SH3RF3, SHOX2, SIRPA, SLC12A5, SLC25A53, SLC27A2, SLC35F3, SLC44A5, SLC8A1, SLCO3A1, SMAGP, SMARCA1, SMOX, SNX7, SORCS3, SOX18, SOX4, SOX5, SOX8, SP8, SPART, SPEF2, SPOCK1, SPRED1, SPRY2, ST14, ST3GAL5, ST6GALNAC3, STAT4, STEAP2, SULF1, SYNGR1, TACR1, TACSTD2, TBC1D3, TCEAL2, TDO2, TERT, TFAP2B, TFPI, TGIF1, THY1, TIAM1, TIE1, TLE1, TLR4, TMEM132B, TMEM229B, TMEM255A, TMTC1, TNC, TNFAIP6, TNFRSF10A, TNFRSF11B, TNFSF15, TNIP3, TOX3, TRIB1, TRIB2, TRIM29, TRIM31, TRIM71, TRIM73, TUBA1A, TUBB2B, VANGL2, VCAM1, VIL1, VNN1, XCL1, XCL2, XKR4, ZCCHC18, ZDHHC14, ZNF112, ZNF135, ZNF229, ZNF239, ZNF462, ZNF492, ZNF532, ZNF629, ZNF853

Column: pnas.2114314119.sd05.xlsx-Dataset_S5B-AOA2-P4
Genes (165): ACTN1, ADGRG6, AFF2, AHI1, AKAP7, ALDH3B2, ALG1L2, AMOT, ANKRD18A, ANOS1, APOL4, ARHGEF11, ARHGEF37, ARRB1, ATP1B2, BMP8B, BTNL9, C1orf115, C1orf21, C2, CALHM3, CBR3, CCL1, CCL4L2, CD33, CDC50B, CDYL2, CFD, CHI3L1, CHRDL1, CKMT1A, CKMT1B, COL15A1, CORO2A, CPLX1, CUX2, CXCL12, CXCL13, DCANP1, DCDC2, DENND2C, DGAT2L6, DLGAP1, DNAJC5B, DTNA, EFR3B, EGFL6, ELAVL2, EYA2, F5, FAM131C, FAM156A, FAM167A, FARP1, FCRL3, FCRL4, FERMT2, FOXG1, FOXO3, FOXP2, FRMD6, FSTL5, GAD1, GAREM2, GNG12, GNMT, GPR18, GSTM1, GSTM2, GSTT2, GTSF1, HCK, HGF, HMCN2, HNMT, HOMER3, ICOS, IFTAP, INPP4B, ITGB5, ITIH3, KCNN2, KCTD14, KIAA1217, KIAA1671, KLHL13, KLHL35, LAMP5, LGALS9B, LGR4, LILRB3, MAEL, MEIS2, MMP16, MMP20, MXRA7, MYO3B, NAPSA, NBEA, NOL4, NR5A1, OXCT2, P2RY6, PADI4, PAX8, PAX9, PDGFC, PDGFD, PHACTR3, PHYHD1, PIGR, PITX2, PLD1, PLEKHB1, PODXL2, PPP1R9A, PSD3, PTK7, PTPN13, RAB32, RASAL2, RBMS1, RIMBP3B, RNF43, ROBO1, RUMY1, S100Z, SARDH, SELP, SERF1A, SIGLEC15, SLA2, SLC12A3, SLC25A21, SLC8A1, SLFN12L, SPEF2, ST8SIA2, SYT12, TANC1, TBXT, TGFBI, TGFBR3, TIAM1, TIFAB, TJP1, TLDC2, TMEM63C, TMTC1, TRIM55, TRPC1, TSPAN5, TSPAN7, TULP2, UCHL1, UNC13B, USP2, VWA1, WDFY3, WNT6, WWTR1, XK, ZDHHC14, ZFP37, ZNF883

Column: pnas.2114314119.sd05.xlsx-Dataset_S5E-Gene
Genes (195): A2M, ABCA12, ABLIM2, ACTG2, ADAMTS8, ADGRL3, AIFM3, ALDH3B1, ANGPTL2, ANKRD20A1, AP1M2, APCDD1, APLF, ARTN, ATCAY, AXL, BARX1, BUB1B-PAK6, C10orf143, CA14, CACNG4, CADM1, CADM2, CADPS, CALHM4, CAPN6, CCDC122, CCDC169-SOHLH2, CCN1, CDH13, CDK5R2, CDKL4, CFAP45, CFAP53, CH25H, CLDN10, CLEC18B, CLEC2L, CLEC4F, CNN1, CNR1, CNTNAP5, COL24A1, COL3A1, COL4A5, COL4A6, COL5A2, CREB5, CRYAB, CSDC2, CSGALNACT1, CX3CL1, CYYR1, DAZL, DDIT4L, DLK1, DNAJC15, ECM2, EGF, ENKUR, ENOX1, ENPP2, EXOC3L2, FAM47E, FAM90A1, FAT3, FBN1, FGF4, FHIT, FOXG1, FOXP2, GADL1, GALNT5, GAP43, GET1-SH3BGR, GFRA1, GLIPR1L2, GLIS3, GNG7, H3C10, HACD4, HDX, HMCN2, HOXC11, HRH2, HSFX1, HSPB3, HSPB8, HSPG2, IGFBP5, IL33, IL7R, INHBE, INSM2, JAKMIP3, KCND3, KCNN3, LAMA2, LIN28A, LMO1, LSAMP, LYRM9, MAP1A, MAPK10, MAPK15, MEIG1, MEOX1, MTERF2, MUCL3, MYO5C, NAV3, NCKAP5, NEBL, NECAB2, NELL1, NMNAT2, NOG, NOS2, NPAS3, NPR3, NUAK2, OLIG1, OXT, PAK6, PAQR8, PCDH7, PCDHGA5, PDE3A, PDE4B, PEDS1-UBE2V1, PGBD3, PGM5, PI15, PLAT, PPP2R2B, PRR18, PRRX1, PTGER2, PTGER3, PTPRB, RAB36, RBM20, RBMS3, RELN, RHOD, RIPOR2, RND3, RNF103-CHMP3, RTL8A, RTL8B, SAMD5, SCN9A, SDSL, SELENBP1, SH2D2A, SH2D4A, SH3RF2, SHBG, SHROOM3, SLC11A1, SLC2A5, SLC7A14, SLFN12, SLITRK1, SMIM43, SMIM45, SNCAIP, SNX19, SPARC, SRPX2, SSX1, ST6GALNAC3, TAFA4, TAGLN, TCAF2, TCP11, THBS1, THY1, TLCD3B, TMEM163, TMEM229A, TMEM255A, TMEM31, TMT1A, TRIL, TRPC4, TTC23L, TUNAR, UCP1, VWF, WNT6, ZFR2, ZIC3, ZNF440, ZNF469

Column: pnas.2114314119.sd05.xlsx-Dataset_S5F-Gene
Genes (310): ABCB1, ABTB3, ACADL, ACKR3, ACVR1C, ADAMTSL3, ADGRG2, ADGRG7, AEBP1, ALB, ALDH1A2, ALPG, AMBN, ANO9, ANXA1, APOBEC3G, AQP5, AREG, ARHGAP29, ARHGAP36, ARHGEF15, ARHGEF35, ARHGEF5, ARSI, ASCL1, ATP8B1, BACE2, BEX2, BICDL1, BMP3, BNC1, BRINP3, BSPRY, C8orf88, CA12, CA7, CALB1, CAMK2B, CARD6, CCDC180, CCM2L, CD19, CDA, CDCP1, CEP15, CES3, CFAP92, CFAP95, CGAS, CGB2, CHFR, CHL1, CHMP4C, CHODL, CHRNA6, CLDN1, CLDN11, CLDN23, CLDN7, CLSTN2, CNTN1, CNTN3, COL14A1, COL5A1, COLEC12, CPPED1, CRABP1, CRHBP, CROT, CRYBB3, CSMD1, CXCL12, DCAF12L2, DENND1C, DMRT3, DMTN, DOC2B, DPP4, EBF1, EBF2, EDIL3, EFCC1, EFEMP1, ELAPOR2, EMX1, ENO4, EOMES, EPCAM, EPHA6, EPHA7, EPHB1, EPHB6, EPHX2, ESR1, EYA1, EYA2, FAAH2, FAM124B, FAM135B, FAM162B, FASTKD2, FBXL7, FBXO17, FBXO43, FCER1G, FOLH1, FOXA2, FOXF1, FSTL4, FUT9, FZD10, GABRA5, GABRQ, GALNT14, GALNT3, GATA4, GCOM1, GDF3, GDF6, GHR, GLMP, GRID2, GSAP, GSC, GSDMD, GYPE, HCK, HELT, HEY2, HMSD, HOOK1, HOXC9, HOXD11, HPGD, HS3ST3A1, HSD17B14, HSFX2, HTR7, IAH1, IDO1, IFI16, IL15RA, IMPG1, IRX4, IRX6, JAKMIP2, KANK4, KCNA1, KCNA6, KCNJ2, KCNK12, KCNK4, KCNQ5, KDF1, KIF5A, KLF4, KLHL14, KLKB1, KY, LAMP5, LDLRAD4, LMO2, LMX1A, LOC102724652, LRRC26, LRRTM1, LTBR, LURAP1L, LY75, MAF, MAL2, MARVELD3, MCF2, MCTP2, MEGF10, MFAP2, MGARP, MKRN3, MKX, MLF1, MOBP, MS4A2, MUC4, MYOM1, MYZAP, NCCRP1, NECAB1, NEFM, NKPD1, NLGN4X, NLRC5, NLRP2, NPSR1, NR3C1, OLFM1, OLFML3, OVOL1, OVOL2, PAK5, PARVA, PAX2, PCDH8, PCDHB2, PDGFB, PGCKA1, PHOX2B, PLAC9, PLCB2, PLCL1, POF1B, POMC, PPP1R3G, PRAME, PRDM5, PRKG2, PROC, PRRG4, PRSS56, PSMB8, PSMB9, PTCHD1, PTGS2, PTN, PTPRM, PTPRN2, PXDN, RAB37, RAB6D, RARB, RASGEF1A, RBM47, RGS7, RHOB, RIMS2, RIPK4, RNF128, RNF180, RNF43, RTP1, RUMY1, RUNX2, SCARA3, SCARA5, SCGB3A2, SEMA3C, SEMA3G, SERTAD4, SFN, SGCG, SGIP1, SHANK2, SHD, SHISA9, SLC16A12, SLC16A7, SLC19A3, SLC35F3, SLC4A4, SLC9A5, SLCO4C1, SLIT3, SLITRK4, SMPDL3B, SOX1, SP8, SPDYE8, SPINK1, SPOCK2, ST8SIA6, STXBP2, SYK, SYT1, SYT6, TAF1L, TAFA5, TAL1, TBC1D3, TCEAL2, TCEAL8, TCEAL9, TCERG1L, TCF24, THBD, TLL1, TLX3, TMEM108, TMEM200A, TNFSF10, TP53INP1, TWIST2, UBE2QL1, VCAN, VSTM2B, VSX2, WDR72, WIF1, WNT16, XKR5, XYLT1, ZFP37, ZFPM2, ZNF264, ZNF329, ZNF347, ZNF385D, ZNF518B, ZNF544, ZNF665, ZNF737, ZNF841

Column: pnas.2114314119.sd01.xlsx-Dataset_S1B-Unnamed_11
Genes (16): CCDC149, CDH13, DUSP22, ERVV-2, HEATR4, MYH9, OR2T11, OR2T3, PDE4DIP, PRKN, SESTD1, SETX, SIRPB1, UFM1, WNK3, WWOX
